Paper: PMC13581635
Source: Rummagene, which extracts columns of genes from supplementary tables. Genes are given as human symbols even where the study used another organism, and not in the table's order.

Column: SupplementaryFile1.docx-0-ALK_partners
Genes (9): ACP1 APOB EML4 HMGN3 KCNG3 LRATD1 MLPH SEC31A STRN

Column: SupplementaryFile1.docx-1-Gene
Genes (54): AKT1 ALK APC AR ARID1A ATM BRAF BRCA1 BTK CDH1 CDK4 CDK6 CDKN2A CTNNB1 DDR2 EGFR ERBB2 ERBB3 FGFR1 FGFR3 GNAS HRAS IDH1 IDH2 JAK1 JAK2 KIT KRAS MAP2K1 MET MLH1 MTOR MYC NF1 NF2 NFE2L2 NRAS NTRK1 NTRK3 PDGFRA PDGFRB PIK3CA PTEN PTPN11 RAF1 RB1 RET ROS1 SMARCB1 STK11 TP53 TSC1 TSC2 VEGFA

Column: SupplementaryFile1.docx-4-Fusion_partners
Genes (14): COX7A2L EPS15 FNDC3B IGFBP5 KCNG3 KIF5B LRATD1 MYCN PKDCC PLEKHM2 RANBP2 SEC31A SLC8A1 STRN
